Paper: PMC10850163
Source: Rummagene, which extracts columns of genes from supplementary tables. Genes are given as human symbols even where the study used another organism, and not in the table's order.

Column: 41467_2024_45382_MOESM4_ESM.xlsx-UF_GWAS_Referred_Genes-Gene_symbol
Genes (107): ADSL, ARHGAP12, ATF4, ATM, BABAM2, BET1L, C11orf65, C1QA, C1QB, C1QC, CACNA1I, CCDC170, CCDC57, CCDC73, CD44, CDC42, CFAP43, CFAP58, CIMAP1A, COG6, COL17A1, CYTH4, DCDC1, DCPH1, DMRT1, DNAJB7, DOCK8, EIF3M, ELF1, ELP4, ENTHD1, EPHA8, EPHB2, ESR1, FASN, FOXO1, FSHB, GRAP2, GREB1, GRM4, GSTO1, GSTO2, HMGA1, HTR1D, IMMP1L, ITPRIP, KANK1, KDM1A, LHFPL6, LNX1, LUZP1, MCM8, MED12, MGAT3, MIEF1, MPPED2, MRPS31, MYCT1, NEK10, PDGFRA, PDHX, PDIA6, PDLIM5, PITPNM2, POGLUT3, PTPRR, QSER1, RAP1GAP, RAP2C, RIC8A, RMND1, RPS19BP1, SACK1F, SALL1, SCFD2, SCGB1C1, SFR1, SGSM3, SH3PXD2A, SHBG, SIRT3, SLC16A3, SLC25A15, SLC25A17, SLC38A2, SLK, ST13, STN1, SULT1B1, SULT1E1, SYNE1, SYNGR1, TAB1, TERT, TNRC6B, TP53, TRMT6, UIMC1, USP48, VIP, WNT2, WNT4, WT1, XPNPEP3, ZBTB40, ZEB1, ZNF346

Column: 41467_2024_45382_MOESM4_ESM.xlsx-1653_candidate_SNPs-nearestGene; 41467_2024_45382_MOESM7_ESM.xlsx-Fig_1_b-Unnamed_12
Genes (50): ABCB9, ACAT1, ACTRT3, ARL14EP, ATM, ATP1B2, BET1L, C11orf65, CDC42, CDK2AP1, CUL5, DMRT1, DNAH2, DNM3, ELF1, EXPH5, FOXO1, FSHB, GREB1, KANK1, KMT5A, LRRC34, MCM8, MPHOSPH9, MRPS31, MTRFR, MYNN, NLRP6, NPAT, PDHX, PITPNM2, POGLUT3, POLR2A, PSMD13, RIC8A, RILPL2, SBNO1, SIRT3, SLC25A15, SLC38A2, STN1, SULT1B1, SYNE1, TERT, TNRC6B, TP53, UGT2A1, WNT4, WRAP53, WT1

Column: 41467_2024_45382_MOESM4_ESM.xlsx-394_gene-ensg
Genes (378): ABCB9, ABTB3, ACAP1, ACAT1, ACTRT3, ADAM23, ADSL, AEN, AKAP11, AKTIP, ALKBH8, ALOX12, ALOX15B, ALOXE3, ALPL, AMIGO2, ANO9, APIP, APOBEC3B, APOBEC3C, APOBEC3D, APOBEC3F, APOBEC3G, ARG1, ARHGEF15, ARID5B, ARL14EP, ARL6IP4, ASGR2, ATF4, ATF6, ATM, ATP1B2, ATP5MK, ATP6V0A2, AURKB, AUTS2, B3GNT4, B4GALNT4, BAIAP2L2, BDNF, BET1L, BORCS6, BRD9, C11orf65, C11orf87, C1QA, C1QC, CACNA1E, CALHM2, CBX6, CCDC170, CCDC34, CCDC62, CCDC92, CCR3, CD44, CD59, CD68, CD70, CDC42, CDCA7, CDH2, CDHR5, CDK2AP1, CELA3A, CELA3B, CFAP43, CFAP58, CFH, CHD3, CHD9, CHIC2, CHRNB1, CIMAP1A, CIMIP5, CLDN7, CLEC4D, CLEC4E, CLIP1, CNEP1R1, CNTROB, COG6, COMMD9, COX4I1, CRLS1, CSN1S1, CSTF3, CTC1, CTSE, CTSG, CUL5, CYB5D1, CYBRD1, CYLD, DACT1, DCDC1, DCPH1, DDX10, DDX55, DENR, DEPDC7, DGKH, DHRS9, DIABLO, DMRT1, DNAH10, DNAH2, DNAJC24, DNAL4, DNM3, DVL2, E2F2, E2F6, ECE1, ECHDC2, EHF, EIF2B1, EIF3D, EIF3M, EIF4A1, EIF5A, ELF1, ELMOD1, ELOVL4, ELP4, EPHA8, EPHB2, ERVMER34-1, EXPH5, F13A1, FCER1A, FDX1, FGF11, FIP1L1, FOXO1, FPR2, FRY, FXR2, GATA2, GLIPR2, GOLIM4, GPR160, GPR162, GRAP2, GREB1, GSTO1, GSTO2, GSX2, GTF2H3, GTPBP1, H1-0, H1-2, H2AC6, H2BC12, H2BC18, H2BC21, H2BC4, H2BC5, H3C4, H4C8, HCAR1, HCAR3, HES7, HIGD2A, HIP1R, HMGCR, HNRNPR, HRAS, HSPG2, ID3, IFIT2, IFITM1, IFITM2, IFITM3, IL7R, IMMP1L, ITGAV, ITPRIP, IYD, JOSD1, KANK1, KBTBD7, KCNA4, KCNAB3, KCNF1, KCTD11, KDM1A, KDM2B, KIF18A, KIF5C, KMT5A, KNTC1, KYNU, L3MBTL2, LAYN, LDLRAD3, LETM2, LGR4, LHFPL6, LIN7C, LMNA, LMNTD2, LNX1, LPCAT1, LRRC34, LRRC56, LRRIQ4, LUZP1, MCHR1, MCM8, MED31, METTL13, METTL15, MGAT3, MLXIP, MPDU1, MPHOSPH9, MPO, MPP7, MPPED2, MPZL1, MRPS31, MRTFA, MS4A3, MTRF1, MTRFR, MYCT1, MYNN, NAA38, NBPF3, NDRG2, NEO1, NEURL4, NHLRC3, NKD1, NLGN2, NLRP6, NPAT, NPTXR, NTN4, NTSR2, OGFOD2, PAX6, PCED1B, PDCD11, PDGFB, PDGFRA, PDHX, PDIA6, PER1, PFAS, PGGHG, PHLPP1, PHRF1, PID1, PITPNM2, PKP3, PLSCR3, POGLUT3, POLR2A, PROCR, PROSER1, PRR5L, PRRG4, PSMD13, PTDSS2, PTGS2, QARS1, QSER1, RAP1GAP, RASL11B, RASSF7, RBL2, RBX1, RCN1, RDX, RGS17, RIC8A, RILPL1, RILPL2, RMND1, RNH1, RORC, RPAP3, RPS19BP1, RSRC2, RTN1, SACK1F, SALL1, SAMD7, SAMSN1, SAT2, SBNO1, SCFD2, SCGB1C1, SEC62, SENP3, SEPTIN4, SFR1, SGSM3, SH3PXD2A, SHBG, SHMT2, SIGIRR, SIRT3, SLC24A4, SLC25A15, SLC25A17, SLC2A4, SLC38A1, SLC38A2, SLC38A4, SLC46A2, SLC66A3, SLC6A19, SLC6A3, SLK, SMAP2, SNRNP35, SORCS3, SOX15, SPEM1, ST13, STAB1, STN1, STXBP5, SULT1B1, SULT1E1, SUN2, SYNE1, SYNGR1, SYTL2, TAB1, TCP11L1, TCTN2, TERT, TMED2, TMEM102, TMEM107, TMEM256, TMEM88, TNFSF12, TNFSF12-TNFSF13, TNFSF13, TNK1, TNRC6B, TOP2A, TOX3, TP53, TPPP, TPPP3, TPST1, TRAPPC1, TRIP13, UBN1, UBXN10, UGT2A1, UGT2B11, USP46, USP48, VCAN, VIP, VMP1, VPS33A, VPS37B, WBP4, WNT4, WRAP53, WT1, XPNPEP3, ZBTB2, ZBTB4, ZBTB40, ZC3H12C, ZCCHC8, ZNF385D, ZNF664

Column: 41467_2024_45382_MOESM4_ESM.xlsx-394_gene-symbol; 41467_2024_45382_MOESM4_ESM.xlsx-394_gene-HUGO
Genes (378): ABCB9, ABTB3, ACAP1, ACAT1, ACTRT3, ADAM23, ADSL, AEN, AKAP11, AKTIP, ALKBH8, ALOX12, ALOX15B, ALOXE3, ALPL, AMIGO2, ANO9, APIP, APOBEC3B, APOBEC3C, APOBEC3D, APOBEC3F, APOBEC3G, ARG1, ARHGEF15, ARID5B, ARL14EP, ARL6IP4, ASGR2, ATF4, ATF6, ATM, ATP1B2, ATP5MK, ATP6V0A2, AURKB, AUTS2, B3GNT4, B4GALNT4, BAIAP2L2, BDNF, BET1L, BORCS6, BRD9, C11orf65, C11orf87, C1QA, C1QC, CACNA1E, CALHM2, CBX6, CCDC170, CCDC34, CCDC62, CCDC92, CCR3, CD44, CD59, CD68, CD70, CDC42, CDCA7, CDH2, CDHR5, CDK2AP1, CELA3A, CELA3B, CFAP43, CFAP58, CFH, CHD3, CHD9, CHIC2, CHRNB1, CIMAP1A, CIMIP5, CLDN7, CLEC4D, CLEC4E, CLIP1, CNEP1R1, CNTROB, COG6, COMMD9, COX4I1, CRLS1, CSN1S1, CSTF3, CTC1, CTSE, CTSG, CUL5, CYB5D1, CYBRD1, CYLD, DACT1, DCDC1, DCPH1, DDX10, DDX55, DENR, DEPDC7, DGKH, DHRS9, DIABLO, DMRT1, DNAH10, DNAH2, DNAJC24, DNAL4, DNM3, DVL2, E2F2, E2F6, ECE1, ECHDC2, EHF, EIF2B1, EIF3D, EIF3M, EIF4A1, EIF5A, ELF1, ELMOD1, ELOVL4, ELP4, EPHA8, EPHB2, ERVMER34-1, EXPH5, F13A1, FCER1A, FDX1, FGF11, FIP1L1, FOXO1, FPR2, FRY, FXR2, GATA2, GLIPR2, GOLIM4, GPR160, GPR162, GRAP2, GREB1, GSTO1, GSTO2, GSX2, GTF2H3, GTPBP1, H1-0, H1-2, H2AC6, H2BC12, H2BC18, H2BC21, H2BC5, H3C4, H4C5, H4C8, HCAR1, HCAR3, HES7, HIGD2A, HIP1R, HMGCR, HNRNPR, HRAS, HSPG2, ID3, IFIT2, IFITM1, IFITM2, IFITM3, IL7R, IMMP1L, ITGAV, ITPRIP, IYD, JOSD1, KANK1, KBTBD7, KCNA4, KCNAB3, KCNF1, KCTD11, KDM1A, KDM2B, KIF18A, KIF5C, KMT5A, KNTC1, KYNU, L3MBTL2, LAYN, LDLRAD3, LETM2, LGR4, LHFPL6, LIN7C, LMNA, LMNTD2, LNX1, LPCAT1, LRRC34, LRRC56, LRRIQ4, LUZP1, MCHR1, MCM8, MED31, METTL13, METTL15, MGAT3, MLXIP, MPDU1, MPHOSPH9, MPO, MPP7, MPPED2, MPZL1, MRPS31, MRTFA, MS4A3, MTRF1, MTRFR, MYCT1, MYNN, NAA38, NBPF3, NDRG2, NEO1, NEURL4, NHLRC3, NKD1, NLGN2, NLRP6, NPAT, NPTXR, NTN4, NTSR2, OGFOD2, ORAI1, PAK6, PAX6, PCED1B, PDCD11, PDGFB, PDGFRA, PDHX, PDIA6, PER1, PFAS, PGGHG, PHLPP1, PHRF1, PID1, PITPNM2, PKP3, POGLUT3, POLR2A, PROCR, PROSER1, PRR5L, PRRG4, PSMD13, PTDSS2, PTGS2, QSER1, RAP1GAP, RASL11B, RASSF7, RBL2, RBX1, RCN1, RDX, RFLNA, RGS17, RIC8A, RILPL1, RILPL2, RMND1, RNH1, RORC, RPAP3, RPS19BP1, RSRC2, RTN1, SACK1F, SALL1, SAMD7, SAMSN1, SAT2, SBNO1, SCFD2, SCGB1C1, SEC62, SENP3, SFR1, SGSM3, SH3PXD2A, SHBG, SHMT2, SIGIRR, SIRT3, SLC24A4, SLC25A15, SLC25A17, SLC2A4, SLC38A1, SLC38A2, SLC38A4, SLC46A2, SLC66A3, SLC6A19, SLC6A3, SLK, SMAP2, SNRNP35, SORCS3, SOX15, SPEM1, ST13, STAB1, STN1, STXBP5, SULT1B1, SULT1E1, SUN2, SYNE1, SYNGR1, SYTL2, TAB1, TCP11L1, TCTN2, TERT, TMED2, TMEM102, TMEM107, TMEM256, TMEM88, TNFSF12, TNFSF12-TNFSF13, TNFSF13, TNK1, TNRC6B, TOP2A, TOX3, TP53, TPPP, TPPP3, TPST1, TRAPPC1, TRIP13, UBN1, UBXN10, UGT2A1, UGT2B11, USP46, USP48, VCAN, VIP, VMP1, VPS33A, VPS37B, WBP4, WNT4, WRAP53, WT1, XPNPEP3, ZBTB2, ZBTB4, ZBTB40, ZC3H12C, ZCCHC8, ZNF385D, ZNF664

Column: 41467_2024_45382_MOESM4_ESM.xlsx-GWAS_catalog-ReportedGene
Genes (36): ACTRT3, ATM, C11orf65, CD44, CDC42, CDK2AP1, CIMAP1A, DMRT1, DNAH2, EXPH5, FOXO1, FSHB, GREB1, KANK1, LRRC34, MCM8, MPHOSPH9, MRPS31, MYNN, PDHX, PITPNM2, POGLUT3, RIC8A, SALL1, SBNO1, SIRT3, SLC38A2, STN1, SULT1B1, SYNE1, TERT, TNFSF12-TNFSF13, TNRC6B, TP53, WNT4, WT1

Column: 41467_2024_45382_MOESM4_ESM.xlsx-GWAS_catalog-UpGene
Genes (8): CDK2AP1, FOXO1, KANK1, PDHX, PSMD13, SLC38A1, STN1, TERT

Column: 41467_2024_45382_MOESM4_ESM.xlsx-GWAS_catalog-DownGene
Genes (8): DMRT1, FSHB, KMT5A, NLRP6, SBNO1, SLC38A2, SLK, WT1

Column: 41467_2024_45382_MOESM4_ESM.xlsx-GWAS_catalog-SNP_Gene_ID
Genes (28): ATM, C11orf65, CDK2AP1, DNAH2, EXPH5, FOXO1, GREB1, KMT5A, LRRC34, MCM8, MPHOSPH9, MTRFR, MYNN, PITPNM2, POGLUT3, POLR2A, RILPL2, SBNO1, SIRT3, SLC38A2, STN1, SULT1B1, SYNE1, TERT, TNRC6B, TP53, WNT4, WT1

Column: 41467_2024_45382_MOESM7_ESM.xlsx-Fig_4_D-Unnamed_0
Genes (6): CCDC170, DCPH1, ESR1, MYCT1, SYNE1, VIP
